Paper: PMC10891081
Gene lists read by software from the paper's tables and supplementary files (Rummagene). Names were converted to human gene symbols, whatever the organism studied; row order is not kept.

Column: 41467_2024_46068_MOESM1_ESM.pdf-1-LPL
Genes (22): ARHGAP18 ARHGAP24 AXL CAMKK2 CD14 DAGLB EML4 ETV5 FCER1G HLA-DPB1 ITGAX LAPTM5 LPAR6 MPPE1 MRPL55 PLEK RCOR1 RPGR SERPINA1 SLC2A5 TANC1 TRIM52

Column: 41467_2024_46068_MOESM1_ESM.pdf-2-UNC5C
Genes (20): APBB1IP ARHGDIA ATP6V0E1 CENPO CHKA CLINT1 DPF2 EXOC3 H2AJ HIKESHI IAH1 NOP16 PHACTR2 SNX32 SS18 TMEM222 TXN UROD UTP18 ZFAND2B

Column: 41467_2024_46068_MOESM1_ESM.pdf-4-EGR1
Genes (29): FABP5 FADD GPCPD1 GPNMB GRB2 HLA-DMA HLA-DMB HLA-DPB1 HLA-DRB1 HLA-DRB5 IAH1 IDH1 IFI27 IFNAR2 IL18 IL1B IL33 IRF8 ISG15 JAK3 LPL LRRK2 MAOB MERTK MTG1 MX1 NCF2 NCKAP1L PARP9

Column: 41467_2024_46068_MOESM1_ESM.pdf-5-PLCD3
Genes (11): PPRC1 PSME3 SAMM50 SLC11A1 SMAD3 SPP1 STARD13 TCIRG1 TLR2 TLR6 WASL
